Paper: PMC8460036
Source: Rummagene, which extracts columns of genes from supplementary tables. Genes are given as human symbols even where the study used another organism, and not in the table's order.

Column: pgen.1009772.s029.xlsx-gene_coord-S16_Table_A_full_list_of_the_endocytic_genes_with_corresponding_coordinates_in_GRCh38_and_the_average_coverage_DP_in_the_ADSP_and_the_AMP-AD_datasets
Caption: three compartmental gene-sets contained 899 (endosome), 678 (lysosome), and 236 (trans-Golgi network) genes, respectively (**S16 Table**)  A full list of the endocytic genes with corresponding coordinates in GRCh38 and the average coverage (DP) in the ADSP and the AMP-AD datasets.(XLSX)  Click here for additional data file
Genes (1415): ABCA13 ABCA2 ABCA5 ABCA7 ABCB6 ABCB9 ABCC10 ABCD1 ABCD4 ABCG1 ABHD17A ABHD17B ABHD17C ACAN ACAP1 ACAP2 ACE ACKR1 ACKR2 ACKR3 ACKR4 ACLY ACP2 ACP3 ACP5 ACTR10 ACTR2 ADA ADA2 ADAM10 ADAM30 ADAM8 ADCYAP1R1 ADRA2C ADRB1 ADRB2 AFTPH AGA AGRN AHNAK AKR1B1 AKR1B10 AKT2 ALS2 AMN AMOTL2 ANGPTL3 ANK2 ANK3 ANKFY1 ANKRD13A ANKRD13B ANKRD13D ANKRD27 ANKRD50 ANPEP ANTXR1 ANTXR2 ANXA1 ANXA11 ANXA2 ANXA6 ANXA8 AOC3 AP1AR AP1B1 AP1G1 AP1G2 AP1M1 AP1M2 AP1S1 AP1S2 AP1S3 AP2A1 AP2A2 AP2B1 AP2M1 AP2S1 AP3B1 AP3D1 AP3M1 AP4B1 AP4E1 AP4M1 AP4S1 AP5B1 AP5M1 AP5S1 APH1A APH1B APOA1 APOA2 APOA4 APOB APOC2 APOC3 APOE APP APPL1 APPL2 AQP2 ARAP1 ARC ARF1 ARF6 ARFGAP2 ARFGAP3 ARFGEF1 ARFGEF2 ARFIP1 ARFIP2 ARFRP1 ARG1 ARHGAP1 ARHGAP32 ARHGAP44 ARHGAP45 ARL1 ARL5A ARL5B ARL5C ARL8A ARL8B ARPC2 ARPC5 ARRB1 ARRB2 ARRDC3 ARRDC4 ARSA ARSB ARSD ARSG ASAH1 ASS1 ASTN1 ASTN2 ATG9A ATP11A ATP11B ATP11C ATP13A2 ATP1A1 ATP1A2 ATP2C1 ATP6AP1 ATP6V0A1 ATP6V0A2 ATP6V0A4 ATP6V0B ATP6V0C ATP6V0D1 ATP6V0D2 ATP6V0E1 ATP6V0E2 ATP6V1A ATP6V1B2 ATP6V1C1 ATP6V1C2 ATP6V1D ATP6V1E1 ATP6V1G1 ATP6V1H ATP7A ATP7B ATP8A1 ATP8A2 ATP9A ATP9B ATRAID ATXN2 AVL9 AVPR1A AVPR1B AVPR2 AZIN2 AZU1 B2M B4GALT1 BACE1 BACE2 BAIAP3 BBC3 BCAN BCL10 BDKRB2 BECN1 BET1L BGN BICD1 BIN1 BIRC6 BLOC1S1 BLOC1S2 BLTP3B BOK BORCS5 BORCS6 BORCS7 BORCS8 BPI BRI3 BST2 BTK C17orf75 C1orf210 C3 C3AR1 C6orf120 C9orf72 CA4 CABP7 CACNG7 CALCRL CALN1 CALY CAP1 CAPN1 CAPN2 CARMIL1 CARMIL2 CAT CAV1 CBL CBY1 CCDC120 CCDC154 CCDC22 CCDC91 CCDC93 CCR5 CCT2 CCT8 CCZ1 CCZ1B CD14 CD164 CD1A CD1B CD1C CD1D CD1E CD207 CD22 CD274 CD300LG CD320 CD34 CD4 CD63 CD68 CD74 CD79A CD8B CDC50A CDH1 CDIP1 CDK2 CDKN1B CEACAM6 CEACAM8 CFTR CHAC1 CHGA CHID1 CHIT1 CHMP1A CHMP1B CHMP2A CHMP2B CHMP3 CHMP4A CHMP4B CHMP4C CHMP5 CHMP6 CHMP7 CHST1 CHST2 CHST3 CHST4 CHST5 CHST6 CHST7 CIMAP3 CKAP4 CLASP2 CLBA1 CLCN3 CLCN4 CLCN5 CLCN6 CLCN7 CLEC16A CLEC18A CLEC18B CLEC18C CLIP1 CLIP3 CLN3 CLN5 CLSTN1 CLTA CLTB CLTC CLTCL1 CLVS1 CLVS2 CMTM6 CNST CNTNAP2 COG1 COG2 COG3 COG4 COG5 COG6 COG7 COG8 COL6A1 COMMD1 CORO1A CORO1C CORO7 CP CPLX2 CPNE1 CPNE3 CPNE6 CPPED1 CPQ CPTP CREG1 CRHBP CRHR1 CSH1 CSPG4 CSPG5 CTBS CTNS CTSA CTSB CTSC CTSD CTSE CTSF CTSG CTSH CTSK CTSL CTSO CTSS CTSV CTSW CTSZ CUBN CXCR2 CXCR4 CYB561 CYB561A3 CYB5R3 CYBA CYBRD1 CYTIP DAB2 DAGLB DBNL DCN DCSTAMP DCTN1 DDIT3 DDOST DEFA1 DEFA3 DEFA4 DENND4C DENND5A DENND6A DENND6B DEPDC5 DERL1 DERL2 DGKH DGKQ DIAPH2 DIO3 DKK1 DNAJC13 DNAJC3 DNAJC5 DNASE2 DNASE2B DNER DNM2 DOC2A DOP1A DOP1B DPP4 DPP7 DPY30 DRAM1 DRAM2 DSN1 DTNBP1 DTX3L DYNC1H1 DYNC1I1 DYNC1LI2 DYSF ECE1 ECPAS EEA1 EEF1A1 EEF1A2 EGF EGFR EHBP1 EHBP1L1 EHD1 EHD2 EHD3 EHD4 ELANE ELAPOR1 ENPEP ENPP1 ENTR1 EPHA3 EPHA4 EPHA8 EPHB1 EPS15 ERBB2 EVA1A EXOC8 EXPH5 EZR F2R F2RL1 FABP5 FAF2 FAM91A1 FASLG FCGR1A FCHSD1 FCHSD2 FGD2 FGD5 FGFR4 FIG4 FKBP15 FLCN FLOT1 FLOT2 FLT1 FMOD FNBP1 FOLR1 FPR1 FRK FTH1 FTL FUCA1 FUCA2 FURIN FYCO1 FYN FZD5 FZD7 GAA GABARAP GALC GALNS GALNTL5 GAPVD1 GBA1 GBF1 GC GCA GCC2 GCGR GCNT1 GDAP2 GDI2 GFAP GGA1 GGA2 GGA3 GGH GH1 GH2 GIGYF2 GIMAP5 GLA GLB1 GLIPR1 GLMP GM2A GNA11 GNAI1 GNAI3 GNAQ GNB1 GNB2 GNB4 GNLY GNPNAT1 GNS GOLGA1 GOLGA4 GOLIM4 GOLPH3 GOLPH3L GOLT1A GOPC GOSR2 GOT1 GPC1 GPC2 GPC3 GPC4 GPC5 GPC6 GPER1 GPLD1 GPNMB GPR107 GPR135 GPR137B GPR143 GPR15 GPR161 GPR61 GPR62 GRAP2 GRB14 GRB2 GRIA1 GRIPAP1 GRN GSAP GUSB GYG1 HAP1 HAVCR2 HCK HDAC6 HEBP2 HEXA HEXB HFE HGS HGSNAT HLA-A HLA-B HLA-C HLA-DMA HLA-DMB HLA-DOA HLA-DOB HLA-DPA1 HLA-DPB1 HLA-DQA1 HLA-DQA2 HLA-DQB1 HLA-DQB2 HLA-DRA HLA-DRB1 HLA-DRB3 HLA-DRB4 HLA-DRB5 HLA-E HLA-F HLA-G HMGB1 HPS1 HPS4 HPS6 HPSE HRG HRNR HSD17B6 HSP90AA1 HSPA8 HSPD1 HSPG2 HTR4 HTT HYAL1 HYAL2 HYAL3 IDS IDUA IFI30 IFITM3 IFNAR1 IGF2R IKBKE IL12A IL12B IL15 IL15RA IL1B IL2RB IL2RG IL4I1 IMPDH1 INPP5B INPP5F INPP5K INS INSR IRAG2 IRAK1 IRAK2 IRAK4 IRF7 IST1 ITCH ITFG2 ITGB1 ITM2B ITM2C JAK1 JAK2 JAK3 KCNE1 KCNE2 KCNH1 KCNJ11 KCNK1 KCNQ1 KDR KERA KIAA0319 KICS2 KIDINS220 KIF13A KIF16B KIFC1 KIR2DL4 KIT KLHL20 KLHL22 KPTN KREMEN2 KXD1 LAMP1 LAMP2 LAMP3 LAMP5 LAMTOR1 LAMTOR2 LAMTOR3 LAMTOR4 LAMTOR5 LAP3 LAPTM4A LAPTM4B LAPTM5 LARS1 LAT LAT2 LDLR LDLRAD4 LDLRAP1 LEPROT LEPROTL1 LGMN LGR5 LGR6 LHCGR LIPA LIPG LITAF LLGL1 LMBRD1 LMTK2 LNPEP LOC102724200 LPAR1 LPCAT1 LRAT LRBA LRP1 LRP2 LRP6 LRPAP1 LRRK2 LTV1 LUM LY96 LYN LYZ M6PR MAGEL2 MAGI2 MAGT1 MAN2B1 MAN2B2 MANBA MAP1LC3A MAP2K1 MAP2K2 MAP3K7 MAPK1 MAPK3 MARCHF1 MARCHF2 MARCHF3 MARCHF4 MARCHF8 MARCHF9 MCOLN1 MCOLN2 MCOLN3 MCTP1 MEAK7 MFHAS1 MFSD12 MFSD8 MGRN1 MGST1 MIB2 MICALL1 MICALL2 MILR1 MIOS MITD1 MLANA MLC1 MMD MME MMGT1 MMP14 MMP24 MNDA MON1A MON1B MPO MPZ MRC1 MREG MRGPRX2 MT1X MTM1 MTMR2 MTMR4 MTOR MVB12A MVB12B MYD88 MYL11 MYO18A MYO1B MYO1D MYO5A MYO5B MYO6 MYO7A NAAA NAGA NAGLU NAPEPLD NAPG NAPRT NAPSA NBEA NBR1 NCAN NCF1 NCF2 NCF4 NCOA4 NCSTN NDFIP1 NDFIP2 NDRG1 NDUFC2 NEDD4L NEU1 NEU4 NEURL1B NF2 NFAM1 NGFR NHLRC3 NIPA1 NIPA2 NISCH NMNAT2 NOX1 NPC1 NPC2 NPPA NPRL2 NPRL3 NR4A3 NRP1 NSF NSG1 NSG2 NTRK1 NTRK2 NUCB1 NUMB OCA2 OCIAD1 OCIAD2 OCRL OGN OLFM4 OMD OPRM1 OPTN OR2A4 ORM2 OSBP OSBPL11 OSBPL1A OSBPL9 OSTM1 P2RX4 PA2G4 PACSIN2 PADI2 PAK3 PAM PARM1 PAX2 PCSK1N PCSK4 PCSK5 PCSK7 PCSK9 PCYOX1 PDCD6 PDGFRB PDIA3 PDLIM4 PEBP4 PGA3 PGA4 PGA5 PGAP6 PHAF1 PHB1 PHETA1 PHETA2 PI4K2A PI4K2B PI4KB PICALM PICK1 PIGR PIK3C3 PIK3CD PIK3CG PIK3R4 PIKFYVE PIP4P1 PIP4P2 PIP5K1C PKN1 PLA2G15 PLA2G3 PLA2G4B PLA2G4E PLA2G4F PLAC8 PLBD1 PLBD2 PLD1 PLD4 PLEKHA8 PLEKHB2 PLEKHF1 PLEKHF2 PLEKHJ1 PLEKHM1 PLEKHM2 PLIN3 PLOD3 PMEL PMEPA1 PML PNPLA7 PON2 POSTN PPT1 PPT2 PRAF2 PRCP PRDX3 PRDX6 PRELP PRF1 PRKCD PRKCI PRKCZ PRKD1 PRL PRLR PRSS16 PRSS2 PRSS57 PRTN3 PSAP PSAPL1 PSD PSEN1 PSEN2 PSENEN PSMD1 PTGES2 PTP4A1 PTP4A2 PTP4A3 PTPN1 PTPN23 PTPRN PYCARD PYGB RAB10 RAB11A RAB11B RAB11FIP1 RAB11FIP2 RAB11FIP3 RAB11FIP4 RAB11FIP5 RAB12 RAB13 RAB14 RAB15 RAB17 RAB1A RAB20 RAB21 RAB22A RAB23 RAB24 RAB25 RAB27A RAB27B RAB29 RAB2A RAB30 RAB31 RAB32 RAB35 RAB37 RAB38 RAB39A RAB3A RAB3B RAB3C RAB3D RAB43 RAB44 RAB4A RAB4B RAB5A RAB5B RAB5C RAB6A RAB7A RAB7B RAB8A RAB8B RAB9A RABEP1 RABEP2 RABEPK RABGAP1L RABGEF1 RAC1 RAMP2 RAMP3 RAN RAP1A RAP1B RAP2A RAP2B RAP2C RAPGEF1 RAPGEF2 RASGEF1B RASGRP1 RASSF9 RB1CC1 RBFOX1 RBSN RCC2 RDH14 RELCH REP15 RET RETN RFFL RFTN1 RGP1 RGS20 RHEB RHOA RHOB RHOBTB3 RHOD RHOV RIC1 RILP RIN3 RIPK1 RMC1 RNASE2 RNASE3 RNASE6 RNASET2 RND2 RNF11 RNF112 RNF128 RNF13 RNF144A RNF152 RNF183 RNF19B RNF215 RNF32 RPS27A RPS6KC1 RPTOR RRAGA RRAGB RRAGC RRAGD RUBCN RUFY1 RUFY2 RUSC1 S100A13 S100A7 S1PR1 SAMD9L SCAMP1 SCAMP2 SCAMP3 SCAMP4 SCAMP5 SCARB1 SCARB2 SCOC SCYL2 SDC1 SDC2 SDC3 SDC4 SDCBP SDF4 SEC13 SEH1L SERPINA3 SERPINB13 SERPINB3 SFTPA1 SFTPA2 SFTPB SFTPC SFTPD SGK3 SGSH SH3GL1 SH3GL2 SH3GL3 SHKBP1 SIAE SIAH1 SIAH2 SIDT2 SLA SLA2 SLC11A1 SLC11A2 SLC12A4 SLC15A3 SLC15A4 SLC17A1 SLC17A2 SLC17A3 SLC17A4 SLC17A5 SLC17A8 SLC24A5 SLC26A11 SLC26A7 SLC29A3 SLC2A4 SLC2A8 SLC30A10 SLC30A2 SLC30A3 SLC30A4 SLC31A1 SLC31A2 SLC34A1 SLC35D3 SLC35F6 SLC36A1 SLC38A9 SLC39A4 SLC44A2 SLC48A1 SLC49A4 SLC66A1 SLC66A2 SLC6A4 SLC7A14 SLC9A6 SLC9A7 SLC9A9 SLC9B2 SLCO4C1 SMPD1 SMPD4 SNAP23 SNAP25 SNAP29 SNAPIN SNCA SNF8 SNX1 SNX10 SNX11 SNX12 SNX13 SNX14 SNX16 SNX17 SNX18 SNX19 SNX2 SNX20 SNX21 SNX25 SNX27 SNX3 SNX31 SNX4 SNX5 SNX6 SNX8 SNX9 SOD1 SORL1 SORT1 SPAAR SPACA7 SPAST SPG11 SPG21 SPHK2 SPNS1 SPPL2A SPPL2B SPPL2C SQSTM1 SRC SRGN ST8SIA2 STAM STAM2 STAMBP STAMBPL1 STARD3 STARD3NL STEAP1 STEAP1B STEAP2 STEAP3 STEAP4 STK11IP STMN2 STOM STOML1 STS STX10 STX12 STX16 STX17 STX3 STX4 STX6 STX7 STX8 STXBP2 SUN2 SURF4 SYNDIG1 SYNGR1 SYS1 SYT11 SYT17 SYT3 SYT5 SYT7 SYTL4 SZT2 TAB1 TAB2 TAB3 TAS2R16 TBC1D14 TBC1D16 TBC1D17 TBC1D23 TBC1D3 TBC1D5 TBK1 TCIRG1 TCN2 TECPR1 TEPSIN TF TFRC TGFBI TGFBR1 TGFBRAP1 TGOLN2 TIAL1 TICAM1 TICAM2 TJAP1 TLR3 TLR4 TLR7 TLR8 TLR9 TM6SF1 TM9SF1 TM9SF2 TM9SF4 TMBIM1 TMEM106B TMEM108 TMEM127 TMEM150A TMEM150B TMEM150C TMEM163 TMEM165 TMEM175 TMEM179B TMEM184A TMEM192 TMEM230 TMEM59 TMEM63A TMEM74 TMEM79 TMEM9 TMEM97 TMEM9B TMUB1 TNF TNFAIP1 TNFAIP3 TNIK TNK2 TOLLIP TOM1 TOM1L1 TPCN1 TPCN2 TPP1 TPT1 TRAF3 TRAF6 TRAK1 TRAK2 TRAPPC1 TRAPPC10 TRAPPC5 TRAPPC6A TRAPPC6B TRAPPC9 TRIM23 TRIM27 TRIM29 TRIM3 TRIP10 TRPM2 TSC2 TSG101 TSPAN1 TSPAN15 TTPA TTR TUBA1A TUBB TUBB4B TUBG1 TUBGCP4 TXNDC5 TYR TYRP1 UBA1 UBA52 UBAP1 UBAP1L UBB UBC UBE2D3 UBXN6 ULK1 UNC13D UNC93B1 USE1 USP10 USP4 USP5 USP50 USP6 USP6NL USP8 UVRAG VAC14 VAMP1 VAMP2 VAMP3 VAMP4 VAMP5 VAMP7 VAMP8 VAPA VASN VAT1 VCAM1 VCAN VCP VIPAS39 VLDLR VMA12 VMA21 VMA22 VNN1 VOPP1 VPS11 VPS16 VPS18 VPS25 VPS26A VPS26B VPS26C VPS28 VPS29 VPS33A VPS33B VPS35 VPS35L VPS36 VPS37A VPS37B VPS37C VPS37D VPS39 VPS41 VPS45 VPS4A VPS4B VPS50 VPS51 VPS52 VPS53 VPS54 VPS8 VTA1 VTI1A VTI1B WASF2 WASHC1 WASHC2A WASHC2C WASHC3 WASHC4 WASHC5 WDFY1 WDFY2 WDR11 WDR24 WDR41 WDR44 WDR45B WDR48 WDR59 WDR72 WDR81 WDR83 WDR91 WIPI1 WLS WNT3A YIPF1 YIPF2 YIPF6 YKT6 ZDHHC2 ZFYVE16 ZFYVE21 ZFYVE26 ZFYVE27 ZFYVE28 ZFYVE9 ZNRF1 ZNRF2 ZP2

Column: pgen.1009772.s021.docx-0-Stage_1_ADSP
Caption: AMP-AD study. Results of the top ten most significant genes can be found in **S8 Table**  Top ten most significant genes in rare-variant single-gene NFT association analysis.The genes were sorted in the descending order of p-values. The meta-analysis was performed using MetaSKAT. P-values below the Bonferroni threshold (α = 4.83*10−5; 4.25*10−5; 5.17*10−5, for ADSP, AMP-AD, and meta-analysis, respectively) were highlighted in red.(DOCX)  Click here for additional data file
Genes (10): ANKRD13D CD300LG DBNL HPS4 IL1B LLGL1 LRRK2 PLBD1 STAMBP TJAP1

Column: pgen.1009772.s021.docx-0-Stage_2_AMP-AD
Genes (10): ANKRD13A AP2A2 ATP6V0A2 CPNE1 HAVCR2 LNPEP OMD PCSK7 RAB17 TLR9

Column: pgen.1009772.s021.docx-0-Meta-analysis
Genes (10): ANKRD13D ARFGEF2 DYNC1H1 EZR HAVCR2 HPS4 IL1B KREMEN2 PLEKHA8 TLR3

Column: pgen.1009772.s028.docx-0-Stage_1_ADSP
Caption: 4.07*10−5; 7.32*10−5; 7.79*19−5, for ADSP case-control, AMP-AD case-control, ADSP family studies, and meta-analysis respectively; **S15 Table**  Top ten most significant genes in rare-variant single-gene AD association analysis.The genes were sorted in the descending order of p-values. The meta-analysis was performed using MetaSKAT. The Bonferroni thresholds were α = 4.18*10−5; 4.07*10−5; 7.32*10−5; 7.79*10−5, for ADSP, AMP-AD, ADSP Family, and meta-analysis, respectively.(DOCX)  Click here for additional data file
Genes (10): DAGLB DDIT3 HRNR SDC4 SERPINB13 SLC17A3 TMEM127 UNC93B1 VAC14 VASN

Column: pgen.1009772.s028.docx-0-Stage_2_AMP-AD
Genes (9): ABCB9 ATP6V1C2 ATP8A2 CHMP2B CLCN7 EGFR MFSD8 PDIA3 ZFYVE16

Column: pgen.1009772.s028.docx-0-Stage_2_ADSP_Family
Genes (10): AP5M1 CDIP1 FLT1 MPO PRSS16 RAB27B SPNS1 TYRP1 WDR48 ZFYVE9

Column: pgen.1009772.s028.docx-0-Meta-analysis
Genes (10): AGRN ARRDC3 ATP6V0A2 ATP6V1A CHST4 GPR137B PRSS16 SNX17 SORL1 TMEM108
